Source: Rummagene, which extracts columns of genes from supplementary tables. Genes are given as human symbols even where the study used another organism, and not in the table's order.

Genes (35): ACTA1, ACTA2, ACTB, ACTC1, ACTG1, AP2M1, AP2S1, BCL2L1, CALM2, CASP1, CASP3, CASP9, CCL3, CD247, CD4, CHUK, CREB3, CUL5, ELOC, FYN, HCK, IFNG, IKBKB, LYN, MAPK1, MAPK14, MAPK3, NEDD4, PPIA, PRKCA, TOP1, TXN, VAV1, VIM, YWHAE
Column: pone.0079606.s003.txt--ACTG1
Caption: **File S3**  Text file contains the overlapped predictions among PWEN-TLM , Bi-clustering [20] and the method [6] ( Optimistic case ). (TXT)  Click here for additional data file

Genes (126): ABCE1, ACTA1, ACTA2, ACTB, ACTC1, ACTG1, ACTG2, ACTN4, AICDA, AIFM1, AP1G2, AP1M1, AP1M2, AP1S1, AP1S2, AP2A2, AP2B1, AP2M1, AP2S1, AP3M2, APOA1, APOBEC3C, APOBEC3G, BAD, BCL2, BCL2L1, C3, C5AR1, CALM2, CASP3, CASP8, CASP9, CAV1, CCL3, CCND1, CCT4, CD1D, CD209, CD247, CD4, CD40LG, CD58, CD59, CD86, CDK9, CHUK, CREB3, CTLA4, CTNNA1, CUL5, CXCR3, CYCS, EEF1A1, ELANE, ELOB, ELOC, ERAS, EZR, FCER2, FURIN, FYN, GRB2, HCK, HRAS, HSPA5, HSPD1, HTATSF1, IDO1, IFNA1, IFNA16, IFNA2, IFNA7, IFNG, IKBKB, IL10, IL15, IL6R, IPO5, IPO7, ITCH, ITGAM, ITPR1, KPNB1, LYN, MAPK1, MAPK14, MAPK3, MGAT4B, MGAT4C, NEDD4, NFKB1, NFKBIA, NOS3, NOX1, PAK1, PARP1, PLEC, PLIN3, PML, PPIA, PRKCA, PRKDC, PRMT6, PSMB4, RABAC1, RAC1, RAC2, RBX1, RNF216, RPS6KB1, SAT1, SMARCB1, SOD2, SOD3, SP140, SRC, SRF, TFRC, TNFSF11, TNPO1, TOP1, TXN, VAV1, VIM, XRCC5, YWHAE
Column: pone.0079606.s002.txt--ACTG1
Caption: interactions in the Optimistic case (File S1) and 165 interactions in the Pessimistic case (**File S2**)  Text file contains the overlapped predictions between PWEN-TLM and Bi-clustering [20] ( Pessimistic case ). (TXT)  Click here for additional data file

Genes (49): ACTA1, ACTA2, ACTB, ACTC1, ACTG1, AP1M1, AP1S1, AP2A2, AP2B1, AP2M1, AP2S1, BCL2L1, CALM2, CASP3, CASP8, CASP9, CAV1, CCL3, CD247, CD4, CHUK, CREB3, CTNNA1, CUL5, ELANE, ELOC, FURIN, FYN, HCK, HSPD1, IFNG, IKBKB, LYN, MAPK1, MAPK14, MAPK3, NEDD4, PAK1, PLIN3, PPIA, PRKCA, RABAC1, SAT1, SRC, TOP1, TXN, VAV1, VIM, YWHAE
Column: pone.0079606.s004.txt--ACTG1
Caption: **File S4**  Text file contains the overlapped predictions among PWEN-TLM , Bi-clustering [20] and the method [6] ( Pessimistic case ). (TXT)  Click here for additional data file

Genes (97): ABCE1, ACTA1, ACTA2, ACTB, ACTC1, ACTG1, ACTG2, AICDA, AIFM1, AP1S1, AP2M1, AP2S1, AP3M2, APOA1, APOBEC3C, APOBEC3G, BCL2, BCL2L1, C3, C5AR1, CALM2, CASP1, CASP3, CASP9, CCL3, CCND1, CCT4, CD1D, CD209, CD247, CD4, CD40LG, CD58, CD59, CDK9, CHUK, CREB3, CTLA4, CUL5, CXCR3, CYCS, EEF1A1, ELOC, EZR, FCER2, FYN, HCK, HRAS, HSPA5, HTATSF1, IDO1, IFNA16, IFNA2, IFNA7, IFNG, IKBKB, IL10, IL15, IL6R, IPO5, IPO7, ITCH, ITGAM, ITPR1, KPNB1, LYN, MAPK1, MAPK14, MAPK3, NEDD4, NFKB1, NFKBIA, NOS3, NOX1, PARP1, PLEC, PML, PPIA, PRKCA, PRKDC, PRMT6, PSMB4, RAD51, RBX1, RPS6KB1, SMARCB1, SP140, TFRC, TNFSF11, TNPO1, TOP1, TXN, VAV1, VIM, XRCC5, YWHAB, YWHAE
Column: pone.0079606.s001.txt--ACTG1
Caption: The experimental results show that PWEN-TLM predicts 132 interactions in the Optimistic case (**File S1**)  Text file contains the overlapped predictions between PWEN-TLM and Bi-clustering [20] ( Optimistic case ). (TXT)  Click here for additional data file

Paper: PMC3832534
